Paper: PMC11325546
Gene lists read by software from the paper's tables and supplementary files (Rummagene). Names were converted to human gene symbols, whatever the organism studied; row order is not kept.

Column: ct4c00328_si_001.pdf-0-S13
Genes (8): FAU, HTR1E, RPS19, RPS25, RPS26, RPS27, RPS28, RPS29
